Source: Rummagene, which extracts columns of genes from supplementary tables. Genes are given as human symbols even where the study used another organism, and not in the table's order.

Genes (11): CD44, HMMR, HYAL1, HYAL2, HYAL3, HYAL4, ICAM1, LYVE1, SPAM1, TLR2, TLR4
Column: 12026_2021_Article_9228.nxml--Gene
Caption: we analyzed the expression of genes coding for HA receptors and HA-degrading enzymes in LAD**2**  Relative gene expression of hyaluronic acid receptors and hyaluronidases in LAD2 mast cells under hypoxic conditions. The mRNA expression of genes encoding hyaluronic acid receptors CD44, HMMR/RHAMM, ICAM-1, LYVE-1, TLR2, and TLR4 and hyaluronidases HYAL1, HYAL2, HYAL3, HYAL4, and HYAL5 was measured after 72-h incubation in 21% (normoxia) or 1% (hypoxia) oxygen. Mean ± SEM. *P < 0.05, Student’s t-testNormoxiaCD44HMMRICAM-1LYVE-1TLR2TLR4HYAL1HYAL2HYAL3HYAL4HYAL5

Paper: PMC8917009
